Source: Rummagene, which extracts columns of genes from supplementary tables. Genes are given as human symbols even where the study used another organism, and not in the table's order.

Genes (13): VWF, ICAM2, TP53, PLVAP, GAPDH, NKX2-1, CDH1, MEOX2, AQP5, IL33, ERG, CASP3, PTPRC
Column: jciinsight-10-182880-s213.xlsx-Sheet1-Protein

Paper: PMC12487676
